Source: Rummagene, which extracts columns of genes from supplementary tables. Genes are given as human symbols even where the study used another organism, and not in the table's order.

Genes (5): BDNF LEPR GAPDH BCL2 SOAT1
Column: bsr-39-bsr20181904.nxml--Gene
Caption: and STAT were designed and synthesized by TaKaRa (Takara Biotechnology Co., Ltd., Dalian, China) (**Table 1**)  Primer sequences of miR-153, LEPR, BDNF, Bax, bcl-2, JAK, STAT, GAPDH, and U6 used for RT-qPCRmiR-153LEPRBDNFBaxBcl-2JAKSTATGAPDHU6

Paper: PMC6591574
